Paper: PMC12818101
Source: Rummagene, which extracts columns of genes from supplementary tables. Genes are given as human symbols even where the study used another organism, and not in the table's order.

Column: v1.xml-TABLE_2-Gene
Genes (5): UBA2 RBM10 SPOP ILF3 FGF13
